Paper: PMC12309972
Gene lists read by software from the paper's tables and supplementary files (Rummagene). Names were converted to human gene symbols, whatever the organism studied; row order is not kept.

Column: mmc1.pdf-5-Unnamed_1; mmc1.pdf-6-Unnamed_1
Genes (18): ANKZF1, ATF6B, CC2D1A, CXXC1, FLYWCH1, HSF4, KMT2B, MBD6, MZF1, PRR12, RBCK1, SAFB2, SCX, TF, ZNF316, ZNF692, ZNF76, ZNF783
